Gene lists read by software from the paper's tables and supplementary files (Rummagene). Names were converted to human gene symbols, whatever the organism studied; row order is not kept.

Genes (7): ZC3H4, RXFP1, VRK3, SEC16B, GLIS3, USP34, LARP1B
Column: ijms-27-00638.nxml-Table_1-Gene

Paper: PMC12841084
